Gene lists read by software from the paper's tables and supplementary files (Rummagene). Names were converted to human gene symbols, whatever the organism studied; row order is not kept.

Genes (10): BRAF EGFR KEAP1 KRAS MET NF1 PIK3CA RB1 ROS1 STK11
Column: Table3.XLSX-Sheet2-category
Caption: Click here for additional data file

Paper: PMC8361602
